Gene lists read by software from the paper's tables and supplementary files (Rummagene). Names were converted to human gene symbols, whatever the organism studied; row order is not kept.

Genes (7): MITF, KITLG, ASIP, TYRP1, OCA2, KIT, MC1R
Column: pone.0127301.pdf-0-TYR

Paper: PMC4452617
